Paper: PMC11587557
Gene lists read by software from the paper's tables and supplementary files (Rummagene). Names were converted to human gene symbols, whatever the organism studied; row order is not kept.

Column: cvae189_supplementary_data.docx-11-Biomarker
Genes (143): PAPPA, AXL, MERTK, MEPE, ITGB6, AREG, MPO, CXCL12, PARP1, ALCAM, LY9, CD163, CEACAM8, FGF2, FADD, PRTN3, GDF2, TGFA, GP6, MASP1, PPP1R9B, LILRB4, ITGAV, ANPEP, PDGFA, PTX3, DCN, SDC1, RIGI, SORT1, ADAMTS13, XPNPEP2, ITGB5, AZU1, F11R, LGALS4, PRDX3, PLAUR, MMP9, ICOSLG, TNFRSF11B, BOC, IGFBP7, HSPB1, DKK1, LEP, ADM, PECAM1, SLAMF7, VIM, IL18, GPC1, PDCD1LG2, PLAU, RSPO3, XCL1, DPP10, ERBB4, TFPI2, SELP, VSIG2, CNTNAP2, ITGB1BP2, ITGB2, SCAMP3, PTH1R, CXADR, CEACAM1, TNFRSF13B, MMP3, AGER, CLEC4G, ACE2, LGALS1, SRC, EGF, MUC16, KPNA1, KLK13, CXCL13, GALNT3, ITGA11, MMP2, MIA, TREML2, FGFBP1, SPON1, TNFSF10, IGF1R, NTF4, TIMP4, CTSL, TRIM5, HGF, ICAM2, PRELP, IL33R, IL17RA, KLK14, TNFSF13, CD40LG, GH1, HSD11B1, FGF21, CD93, FCRL3, WIF1, ANXA1, LAG3, IL27, PCSK9, PRDX5, IL6, IGFBP2, LY75, STC1, S100A4, BLMH, TFRC, IL1R2, NOTCH3, CDH5, ACP5, SMAD5, TRIM21, SIRPA, CD28, OLR1, IL1R1, ITGA6, IFNGR1, MSLN, CASP3, FAS, CNTN1, TEK, NT5E, CKAP4, CXCL1, GRN, IDUA, ERBB2, GPNMB

Column: cvae189_supplementary_data.docx-12-Biomarker
Genes (159): PON3, PADI2, LPL, ALCAM, TRAF2, PLXNA4, TRIM5, PRDX3, PRELP, LILRB4, FGFBP1, MSLN, TRIM21, ERBB4, KRT19, IL10, IGF1R, S100A4, MMP2, TIMP4, ADAMTS13, TEK, ANXA1, CPE, TNFSF10, XPNPEP2, EGLN1, PRDX1, TNFRSF6B, PDCD1LG2, FCRL3, CASP3, IKBKG, RIGI, GPNMB, PRTN3, MMP7, IL27, FLT4, SCAMP3, IDUA, IRF9, VIM, MPO, MILR1, IL5, SCGB3A2, NECTIN4, AXL, MMP9, XCL1, EGFR, IGFBP7, CCL11, IL17RA, STK4, IFNGR1, BIRC2, PARP1, TRRAP, TGFA, ITGA6, SPRY2, DAPP1, TREML2, PCSK9, PTH1R, FGF2, MIA, AGRP, ACE2, IL1R1, MASP1, DCN, SELP, ITGB1BP2, CD40LG, ITGB2, KLK13, CXCL16, DPP10, TNFSF13, ICAM2, CXADR, CXCL13, PRKCQ, ANPEP, TPSAB1, ICA1, TXLNA, NTF4, CXCL12, CD48, VEGFD, VSIG2, SORT1, CD70, PECAM1, CD28, GALNT3, CEACAM1, MERTK, EGF, EIF5A, CDH5, CD160, SPON1, ITGAV, CEACAM8, KPNA1, STC1, GP6, SDC1, NF2, EDAR, PAPPA, CTSL, GPC1, BOC, COL1A1, LY9, CNTN1, HGF, LTBR, FAS, PLAUR, TNFRSF13B, FADD, AZU1, FAM3B, IL4R, SRC, PPP1R9B, TNFRSF14, HSD11B1, ICOSLG, LEP, IGFBP1, CKAP4, ITGA11, TNFRSF11B, ABL1, WIF1, SLAMF7, GRN, TGM2, EIF4G1, ADM, SH2B3, ZBTB16, FABP2, GLB1, RSPO3, ITGB5, MMP12, ERBB2, DECR1, PRDX5, MEPE
